Paper: PMC3895490
Gene lists read by software from the paper's tables and supplementary files (Rummagene). Names were converted to human gene symbols, whatever the organism studied; row order is not kept.

Column: v1.xml-Table_2-Gene
Genes (13): CNTN5, CRYBG2, DGKZ, GPRIN2, KCNJ12, KMT2C, MUC4, NOTCH2NLA, PDE4DIP, PRIM2, RBM20, SEC22B, ZNF705G

Column: v1.xml-Table_3-Gene
Genes (18): CDH13, CITED4, EVI5, FBXW4, GAB4, HDAC7, KIF23, LCOR, LRRD1, ONECUT1, PCDHAC1, PCDHGB5, RBM20, SCCPDH, TJP2, TUBB4B, VWA2, ZDHHC7
